Source: Rummagene, which extracts columns of genes from supplementary tables. Genes are given as human symbols even where the study used another organism, and not in the table's order.

Genes (14): CSF1R CX3CR1 ITGAM CCR2 FCGR3A MRC1 PTPRC ADGRE1 VSIR NOS2 VTCN1 CCL2 CD68 ITGAX
Column: fimmu-12-681748.nxml--Gene
Caption: the characteristics of kidney macrophages in different types and phases of the disease ( **Table 1**)  Macrophage markers in human and mouseVTCN1VSIRITGAMITGAXCD I4FCGR3APTPRCCSF1RCCR2MRC1CX3CR1ADGRE1NOS2Ly6c1MHCIICCL2CD68TFN

Paper: PMC8173188
